Gene lists read by software from the paper's tables and supplementary files (Rummagene). Names were converted to human gene symbols, whatever the organism studied; row order is not kept.

Genes (23): CD14, EIF2AK2, IRAK2, IRAK4, JUN, LBP, LY96, MAP2K4, MAP3K1, MAPK8, MYD88, TAB2, TIRAP, TLR1, TLR10, TLR2, TLR3, TLR4, TLR5, TLR6, TLR8, TLR9, TRAF6
Column: v1.xml-Table_I-Symbol

Paper: PMC4083685
